Gene lists read by software from the paper's tables and supplementary files (Rummagene). Names were converted to human gene symbols, whatever the organism studied; row order is not kept.

Genes (6): CCL2 IL18 CXCL8 CRP IL6 IL17A
Column: v1.xml-Table_3-Unnamed_0

Paper: PMC7605595
